Gene lists read by software from the paper's tables and supplementary files (Rummagene). Names were converted to human gene symbols, whatever the organism studied; row order is not kept.

Genes (36): AGR2, AQP3, ASRGL1, ATF3, B3GALT2, B3GNT6, BPI, CFAP73, CHST9, CLCA1, CLIC5, GALNT10, GALNT5, INHBB, LYZ, MUC15, MUC5B, PACC1, PDE7A, PDIA4, PDIA5, PDIA6, PGR, RGS2, RXFP1, SCGB1A1, SERPINA5, SIAE, SLC12A6, SLC26A9, SLC3A2, SLPI, SPDEF, TMEM17, TMEM38A, VWA3A
Column: v1.xml-Table_2-Gene

Paper: PMC12994383
